Paper: PMC8804607
Source: Rummagene, which extracts columns of genes from supplementary tables. Genes are given as human symbols even where the study used another organism, and not in the table's order.

Column: FEB4-12-500.nxml--Gene_symbols
Caption: in ulcerative colitis, we downloaded data from two independent mRNA expression arrays (GSE36807 and GSE65**1**)  Top 20 differently expressed mRNAs in inflamed colons (GSE36807 and GSE65114). All statistical analyses were two‐side tests and performed by using r language (version 3.6)MMP1REG1ASFRP2S100A8DUOX2DMBT1S100A12CXCL9DUOXA2CHI3L1CLDN8AQP8PCK1HMGCS2CHP2CNTN3GUCA2APNLIPRP2DPP10CA1
Genes (8): CXCL9 DMBT1 DUOX2 MMP1 REG1A S100A12 S100A8 SFRP2
